Paper: PMC11234155
Source: Rummagene, which extracts columns of genes from supplementary tables. Genes are given as human symbols even where the study used another organism, and not in the table's order.

Column: mmc1.docx-2-Gene
Genes (5): CCL2 GAPDH ICAM1 KLF2 VCAM1
